Source: Rummagene, which extracts columns of genes from supplementary tables. Genes are given as human symbols even where the study used another organism, and not in the table's order.

Genes (1216): AADACL3, AADAT, AASDHPPT, ABCD4, ABCG2, ABHD14B, ABL1, ABR, ACADL, ACAT1, ACLY, ACR, ACSL1, ACSM2B, ACTL8, ADAM28, ADAM29, ADAM7, ADAM8, ADAMDEC1, ADAMTS6, ADCY9, ADD3, ADGRA1, ADGRD1, ADGRV1, ADH1A, ADH1B, ADM2, ADNP2, ADSS1, AFDN, AFF3, AFG2B, AGA, AGGF1, AGPAT4, AGR2, AGR3, AHNAK, AHNAK2, AK7, AKAP11, AKAP19, AKNA, AKR7A2, AKT1, ALG11, ALG12, ALG5, ALKBH8, ANKK1, ANKRD37, ANKRD6, ANXA10, AOC3, AP2A2, AP3B1, APOA1, APOA5, APOLD1, ARHGAP12, ARHGAP20, ARHGAP8, ARHGEF4, ARID1A, ARID1B, ARL11, ARRDC4, ARSA, ARSB, ARSJ, ASB2, ASB5, ASCL2, ATAD1, ATG2B, ATP1B2, ATP5F1D, ATP6V0C, ATP7B, B2M, B4GALNT4, BACE2, BACH2, BAG5, BAHD1, BARX2, BAZ1A, BCL11B, BCL2, BCL2L14, BDKRB1, BDKRB2, BEGAIN, BET1, BET1L, BHMT, BHMT2, BIN3, BLOC1S1, BMF, BNIP3, BNIP3L, BORCS5, BRD1, BRF1, BRINP2, BRWD1, BST1, BTBD6, BTG4, BTN2A1, BUB1B, BUD13, C10orf90, C11orf65, C11orf71, C14orf180, C16orf89, C1orf167, C2CD3, C6orf118, C8orf58, CAB39L, CACNB2, CADM1, CALY, CAMK4, CARS1, CARTPT, CASP1, CASP4, CASP5, CASP8AP2, CAT, CATSPER2, CAVIN2, CBR4, CBY2, CCAR2, CCDC110, CCDC112, CCDC12, CCDC122, CCDC28B, CCDC69, CCDC7, CCDC70, CCDC9B, CCL13, CCL21, CCNA1, CCNB1, CCND2, CCNDBP1, CCNK, CD151, CD180, CD44, CDADC1, CDAN1, CDC14A, CDC42, CDC42BPB, CDC73, CDCA2, CDCA4, CDH11, CDH8, CDK19, CDKN1B, CDKN1C, CDKN2A, CDKN2B, CDO1, CELF2, CELSR1, CEND1, CENPH, CENPK, CEP170B, CEP43, CERK, CERT1, CGA, CHAC1, CHD3, CHD7, CHDH, CHID1, CHKB, CHMP2A, CHMP7, CHRNA4, CHRNB1, CHST14, CHSY3, CHUK, CIDEB, CIMAP1A, CIROZ, CIZ1, CKAP2, CKB, CKMT1A, CKMT1B, CLBA1, CLCN6, CLCN7, CLCNKB, CLDN22, CLEC4E, CMYA5, CNDP1, CNDP2, CNKSR3, CNMD, CNR1, CNTD1, CNTN5, CNTROB, COA3, COG3, COG6, COL16A1, COL20A1, COL4A5, COMMD10, COMMD6, COXFA4L3, CP, CPB2, CPE, CPN1, CPS1, CPT1B, CRACR2B, CRB1, CREBBP, CREBL2, CRELD2, CRHBP, CRIP1, CRIP2, CSMD1, CSMD2, CSNK1A1L, CST3, CTDNEP1, CTDSPL, CTDSPL2, CUL5, CWF19L2, CYB5A, CYB5D1, CYP27A1, CYP2E1, CYP46A1, CYP4V2, CYSLTR2, DACT2, DAP, DCAF5, DCHS1, DCLK1, DCN, DCP2, DDI1, DDX10, DDX47, DDX60, DDX60L, DEAF1, DEF8, DEGS2, DENND6B, DEPDC1B, DGKH, DHRS12, DIAPH3, DISP2, DISP3, DLC1, DLEU7, DLK1, DLL1, DLL4, DMD, DMGDH, DNAH2, DNAH8, DNAH9, DNAJA2, DNAJC1, DNAJC15, DNAJC17, DNMBP, DOCK5, DOP1B, DPEP3, DPT, DPYSL4, DRD2, DRD4, DSCAM, DSCAML1, DUOX1, DUOX2, DUOXA1, DUOXA2, DUSP1, DUSP16, DYNLT1, E2F4, EBF2, EBPL, ECHS1, ECSIT, EDF1, EFEMP1, EFNA5, EFNB3, EGFR, EGR3, EIF2AK4, EIF3F, EIF3J, EIF4E3, EIF4EBP3, EIF4G3, EIF5, ELAPOR1, ELF1, ELL3, ELMOD1, ELOVL7, EMC8, EML1, EMP1, ENOX1, ENPP6, ENTPD4, EPB41L4A, EPB41L4B, EPB42, EPC1, EPS8L2, EPSTI1, ERBIN, ERCC8, ERG, ERICH3, ESD, ETS2, EVL, EXOC3L1, EXOSC8, EXPH5, EXTL3, EYA2, EZR, F10, F11, F2R, F2RL1, F2RL2, FAM120B, FAM124A, FAM149A, FAM234B, FAM3B, FAT2, FBLN1, FBN2, FBN3, FBXO15, FBXO6, FBXO8, FCHO2, FDX1, FEM1C, FER, FEZ1, FGF1, FGF11, FGFR3, FILIP1, FKBP2, FMN2, FNDC1, FNDC3A, FOXL2, FOXO1, FOXP2, FRAT1, FREM2, FRG2B, FRMD1, FRMD5, FSHR, FSIP1, FST, FTMT, FTO, FYB2, FYN, FZR1, GABRB1, GABRR1, GABRR2, GAL, GALNT7, GALR1, GAS7, GATA1, GATA6, GATD1, GATM, GCHFR, GCN1, GET1, GJA10, GJA3, GJB1, GJB7, GK, GLB1, GLB1L2, GLRA3, GNAI2, GNG11, GNG7, GNRH1, GOLM2, GPALPP1, GPM6A, GPR132, GPR176, GPR19, GPR31, GPR62, GPRC5A, GPRC5D, GPS2, GRAMD1B, GRAMD4, GRIA3, GRIA4, GRID1, GRIN3A, GSG1, GSKIP, GTF2F2, GTPBP6, GUCY1A2, GUCY2D, GYPC, GZMA, HAND2, HBB, HDAC1, HDAC10, HEATR3, HEBP1, HECW1, HELZ2, HENMT1, HHIPL1, HINT1, HINT2, HMGB2, HMGCR, HMGN1, HNRNPR, HOMER1, HOXA4, HOXB6, HPCAL4, HPGD, HRAS, HSPA12B, HSPB7, HSPG2, HTR1A, HTR1E, HTR2A, HTR3A, HTR3B, HYDIN, IDH1, IDH2, IFI27L2, IFITM1, IFITM2, IFITM3, IFITM5, IGF2, IGF2R, IGFBP4, IGFBP6, IGSF5, IL17REL, IL18, IL3RA, IL7R, IMP3, IMP4, INF2, INPP5A, INS, INS-IGF2, INTS6, IPO11, IQGAP2, IRF7, ITCH, ITGA2, ITGA8, ITGB1, ITM2A, ITM2B, ITPKA, ITPRIPL1, IVD, JAG2, JAK3, JAKMIP3, JAM2, JMY, KAT6A, KBTBD3, KBTBD6, KBTBD7, KCNAB3, KCNB1, KCNG2, KCNK10, KCNN2, KCNN3, KCNRG, KCNT2, KCTD11, KCTD19, KCTD4, KCTD9, KIAA0930, KIF17, KIF24, KIF25, KIF26A, KIF2A, KIF5B, KIT, KL, KLC1, KLF12, KLF5, KLHDC7B, KLHL10, KLHL3, KLKB1, KNDC1, KNL1, KNSTRN, KPNA3, KRT19, KRT34, KRTAP5-1, KRTAP5-5, LAMA1, LAYN, LBP, LCA5L, LCP1, LCT, LETMD1, LHFPL2, LHFPL6, LIPJ, LMF1, LMF2, LMNB1, LMNTD2, LONRF3, LOX, LOXL2, LPA, LPAR1, LPL, LRCH1, LRFN3, LRP2BP, LRP6, LRRC15, LRRC27, LRRC56, LRRC7, LSP1, LTK, LYRM2, LYVE1, MAB21L1, MAF, MAGI2, MAN2A1, MANSC1, MAP1A, MAP1B, MAP3K4, MAP3K7, MAP3K8, MAPK11, MAPK12, MAPK8IP2, MAPKBP1, MARCO, MARK3, MAST4, MBP, MCC, MDN1, MED13L, MED16, MED25, MED4, MEIS2, MFAP1, MFAP3L, MFAP4, MICOS13, MIDN, MIOX, MIPOL1, MITF, MKI67, MLC1, MLF1, MLNR, MLYCD, MOV10, MOV10L1, MRGPRE, MRPL23, MRPS27, MRPS31, MS4A8, MSL2, MTA1, MTNR1A, MTO1, MTRF1, MUC16, MUC2, MUC5AC, MUC5B, MUC6, MX1, MX2, MYH1, MYH11, MYO16, NAA38, NAP1L4, NAT14, NBEA, NCAPH2, NCOR2, NDN, NDST4, NDUFAF1, NDUFAF2, NDUFB10, NDUFC1, NDUFS6, NEFM, NEIL3, NEK3, NEK5, NF2, NFATC1, NFE2L1, NHLRC3, NHS, NKX3-1, NKX6-2, NLGN2, NLN, NLRP11, NLRP13, NLRP3, NLRP5, NLRP6, NNMT, NOS1, NPAT, NPDC1, NPM1, NPTN, NR1I2, NRN1L, NSF, NUDT1, NUDT14, NUDT15, NUFIP1, NUMB, NUP155, NUP188, NUSAP1, NXPE4, NYAP2, OBSCN, OGDHL, OGN, OLFM4, OPN5, OPRD1, OR10H3, OR13J1, OR1L8, OR2AT4, OR4C15, OR4D5, OR4D6, OR52K2, OR52M1, OR5D16, OR5M3, OR6M1, OSBPL5, OTP, OVCH1, OVOL2, P3H3, PACRG, PACS2, PALLD, PALMD, PANX2, PANX3, PAOX, PAPOLA, PAPSS2, PARD6G, PARP4, PARVB, PC, PCDH1, PCDH15, PCDH17, PCDH8, PCDH9, PCDHA13, PCDHB7, PCMTD1, PDE10A, PDE4D, PDE5A, PDE6C, PDE8B, PDE9A, PDGFA, PDGFD, PDIA3, PDLIM2, PDLIM3, PEBP4, PGAP4, PGGHG, PGGT1B, PGM5, PHAF1, PHF10, PHF11, PHKA2, PHLDA2, PHLPP2, PIBF1, PIGG, PIK3R1, PIM3, PJA2, PKD1L1, PKDREJ, PKHD1, PKP3, PLA2G4D, PLA2R1, PLAAT4, PLCB2, PLD4, PLIN2, PLIN4, PLSCR3, PLXNB2, PM20D2, PNLDC1, PNPLA2, PNRC1, POGLUT3, POLK, POLR2A, POLR2L, POSTN, POTEF, POU2AF1, POU2AF2, POU2AF3, PPP1R13B, PPP1R14D, PPP1R26, PPP2R2A, PPP2R2D, PPP3CC, PPWD1, PRAMEF1, PRAMEF12, PRAMEF14, PRAMEF2, PRAP1, PRDM16, PRDM7, PRKN, PROK2, PROSER2, PRPF18, PRR18, PRR5, PRRG2, PSMB1, PSMB10, PSMD11, PSMD13, PSMG1, PTCD2, PTCH2, PTDSS2, PTEN, PTGR3, PTPRD, PTPRE, PTPRN2, PTS, PWWP2B, QKI, R3HCC1, RAB11FIP1, RAB8B, RABL2B, RAD51, RAD52, RAMP2, RANGRF, RARS2, RASA1, RASA3, RASA4B, RASSF7, RB1, RBM14, RBM25, RBM27, RBM7, RBPMS, RCBTB1, RCBTB2, RDX, REEP5, RERGL, RETSAT, REV3L, REXO2, RFTN1, RGS7BP, RHBDL3, RHOBTB2, RHOV, RIC8A, RICTOR, RIMS4, RNASEH2B, RNASET2, RNF180, RNF186, RNF31, RNGTT, RNH1, ROBO4, RPAP1, RPL19, RPL27, RPL7A, RPLP2, RPS15, RPS6KA2, RPS6KA5, RPUSD2, RRAGD, RRAS, RSPH3, RTF1, RWDD1, RYBP, RYR1, S100Z, SAP30, SATB1, SBF1, SCAMP1, SCGB1C1, SCN1A, SCN3B, SCRG1, SCT, SDHD, SEL1L2, SEMA6A, SENP3, SEPTIN2, SERAC1, SERF1A, SERF2, SERINC4, SERP2, SETD3, SETDB2, SFT2D1, SFTPB, SGTB, SH3BGR, SH3BP4, SHANK3, SHF, SHPRH, SHQ1, SI, SIGIRR, SIRT3, SIVA1, SLC12A2, SLC16A1, SLC16A5, SLC22A1, SLC22A2, SLC22A25, SLC22A3, SLC25A15, SLC25A22, SLC25A29, SLC25A30, SLC25A37, SLC27A6, SLC28A2, SLC30A4, SLC30A5, SLC35A1, SLC35F2, SLC38A6, SLC38A8, SLC44A2, SLC44A4, SLC66A2, SLC67A1, SLCO1B1, SLCO6A1, SLIT3, SLN, SMAD9, SMDT1, SMIM21, SMIM8, SMN1, SMOC2, SNCAIP, SNX14, SNX2, SNX9, SOHLH2, SORBS2, SORBS3, SORD, SPACA1, SPARCL1, SPART, SPATA31A6, SPATA4, SPCS3, SPEM1, SPEM2, SPEN, SPG11, SPINT1, SPOCK3, SPRN, SPTA1, SPTBN5, SQOR, SRP14, SRP19, SSBP2, ST6GAL2, STAG3, STC1, STK32C, STKLD1, STOML3, STOX2, STPG1, STRC, SUCLA2, SUGT1, SULF2, SUPT20H, SV2C, SYCE1, SYNCRIP, SYNE1, SYT8, SYTL3, TACC1, TAF6, TAFA5, TAGAP, TALDO1, TANK, TAS1R2, TBC1D22A, TBC1D32, TBC1D4, TBCA, TBP, TBXT, TCERG1, TCERG1L, TCF25, TCP1, TDRD1, TDRD3, TDRD9, TEDC1, TENM3, TERB2, TEX12, TGM1, TGM5, TGM7, TH, THBS1, THBS2, THNSL1, THSD1, TIMM8B, TIPE3, TIRAP, TKT, TLE4, TLE5, TLL1, TMED7, TMEM102, TMEM106A, TMEM121, TMEM171, TMEM174, TMEM181, TMEM192, TMEM201, TMEM219, TMEM220, TMEM245, TMEM256, TMEM260, TMEM80, TMEM88, TMEM95, TMPRSS2, TMPRSS5, TNFAIP2, TNFRSF10A, TNFRSF10B, TNFRSF10C, TNFRSF10D, TNFSF11, TNFSF12, TNFSF12-TNFSF13, TNFSF13, TNK1, TNNI2, TNNT3, TNXB, TOLLIP, TOM1L2, TONSL, TP53, TP53BP1, TP63, TPPP, TPT1, TPTE2, TRABD, TRAPPC1, TRIB3, TRIM13, TRIM23, TRIM36, TRIM60, TRIM69, TRIML1, TRIML2, TRIO, TRMT9B, TRMU, TRPM5, TSC22D1, TSHZ1, TSHZ2, TSLP, TSN, TSNAXIP1, TSPAN1, TSPAN32, TSPAN4, TSSC4, TSSK1B, TTBK2, TTC7B, TTLL2, TTLL7, TTLL8, TUBGCP2, TUBGCP6, TULP4, TXNL4A, TYMP, TYRO3, TZMP1, UBE2D2, UBE2J1, UBR1, UFM1, UFSP2, UGT2B4, UGT8, UNC93A, UQCR11, USH2A, USP28, USP44, USP9Y, UTF1, UTP14C, UTRN, UXT, VCAN, VEGFC, VENTX, VPS13D, VPS18, VPS35L, VPS36, VPS41, VRK1, WARS1, WBP4, WDFY2, WDR17, WDR25, WDR36, WDR41, WDR76, WT1, WTAP, WWC2, WWOX, WWP2, XAB2, XDH, XRCC3, YTHDC2, YY1, ZBED3, ZBED4, ZBTB16, ZC3H12C, ZC3H13, ZC3H7B, ZCCHC24, ZDHHC14, ZEB1, ZFHX3, ZFP42, ZFP82, ZFYVE19, ZFYVE21, ZNF12, ZNF195, ZNF236, ZNF292, ZNF366, ZNF385D, ZNF407, ZNF438, ZNF441, ZNF454, ZNF511, ZNF516, ZNF577, ZNF681, ZNF710, ZNF804B, ZP2, ZPR1, ZSCAN1, ZSWIM4, ZW10
Column: onc2015196x6.xls-Sheet1-Unnamed_1
Caption: Click here for additional data file

Genes (1227): AADACL3, AADAT, AASDHPPT, ABCD4, ABCG2, ABHD14B, ABL1, ABR, ACADL, ACAT1, ACLY, ACR, ACSL1, ACSM2B, ACTL8, ADAM28, ADAM29, ADAM7, ADAM8, ADAMDEC1, ADAMTS6, ADCY9, ADD3, ADGRA1, ADGRD1, ADGRV1, ADH1A, ADH1B, ADM2, ADNP2, ADSS1, AFDN, AFF3, AFG2B, AGA, AGGF1, AGPAT4, AGR2, AGR3, AHNAK, AHNAK2, AK7, AKAP11, AKAP19, AKNA, AKR7A2, AKT1, ALG11, ALG12, ALG5, ALKBH8, ANKK1, ANKRD37, ANKRD6, ANXA10, AOC3, AP2A2, AP3B1, APOA1, APOA5, APOLD1, ARHGAP12, ARHGAP20, ARHGAP8, ARHGEF4, ARID1A, ARID1B, ARL11, ARRDC4, ARSA, ARSB, ARSJ, ASB2, ASB5, ASCL2, ATAD1, ATG2B, ATP1B2, ATP5F1D, ATP6V0C, ATP7B, B2M, B4GALNT4, BACE2, BACH2, BAG5, BAHD1, BARX2, BAZ1A, BCL11B, BCL2, BCL2L14, BDKRB1, BDKRB2, BEGAIN, BET1, BET1L, BHMT, BHMT2, BIN3, BLOC1S1, BMF, BNIP3, BNIP3L, BORCS5, BRD1, BRF1, BRINP2, BRWD1, BST1, BTBD6, BTG4, BTN2A1, BUB1B, BUD13, C10orf90, C11orf65, C11orf71, C14orf180, C16orf89, C1orf167, C2CD3, C6orf118, C8orf58, CAB39L, CACNB2, CADM1, CALY, CAMK4, CARS1, CARTPT, CASP1, CASP4, CASP5, CASP8AP2, CAT, CATSPER2, CAVIN2, CBR4, CBY2, CCAR2, CCDC110, CCDC112, CCDC12, CCDC122, CCDC28B, CCDC69, CCDC7, CCDC70, CCDC9B, CCL13, CCL21, CCNA1, CCNB1, CCND2, CCNDBP1, CCNK, CD151, CD180, CD44, CDADC1, CDAN1, CDC14A, CDC42, CDC42BPB, CDC73, CDCA2, CDCA4, CDH11, CDH8, CDK19, CDKN1B, CDKN1C, CDKN2A, CDKN2B, CDO1, CELF2, CELSR1, CEND1, CENPH, CENPK, CEP170B, CEP43, CERK, CERT1, CFAP206, CGA, CHAC1, CHD3, CHD7, CHDH, CHID1, CHKB, CHMP2A, CHMP7, CHRNA4, CHRNB1, CHST14, CHSY3, CHUK, CIDEB, CIMAP1A, CIROZ, CIZ1, CKAP2, CKB, CKMT1A, CKMT1B, CLBA1, CLCN6, CLCN7, CLCNKB, CLDN22, CLEC4E, CMYA5, CNDP1, CNDP2, CNKSR3, CNMD, CNR1, CNTD1, CNTN5, CNTROB, COA3, COG3, COG6, COL16A1, COL20A1, COL4A5, COMMD10, COMMD6, COXFA4L3, CP, CPB2, CPE, CPN1, CPS1, CPT1B, CRACR2B, CRB1, CREBBP, CREBL2, CRELD2, CRHBP, CRIP1, CRIP2, CSMD1, CSMD2, CSNK1A1L, CST3, CTDNEP1, CTDSPL, CTDSPL2, CUL5, CWF19L2, CYB5A, CYB5D1, CYP27A1, CYP2E1, CYP46A1, CYP4V2, CYSLTR2, DACT2, DAP, DCAF5, DCHS1, DCLK1, DCN, DCP2, DDI1, DDX10, DDX47, DDX60, DDX60L, DEAF1, DEF8, DEGS2, DENND6B, DEPDC1B, DGKH, DHRS12, DIAPH3, DISP2, DISP3, DLC1, DLEU7, DLK1, DLL1, DLL4, DMD, DMGDH, DNAH2, DNAH8, DNAH9, DNAJA2, DNAJC1, DNAJC15, DNAJC17, DNMBP, DOCK5, DOP1B, DPEP3, DPT, DPYSL4, DRD2, DRD4, DSCAM, DSCAML1, DUOX1, DUOX2, DUOXA1, DUOXA2, DUSP1, DUSP16, DYNLT1, E2F4, EBF2, EBPL, ECHS1, ECSIT, EDF1, EFEMP1, EFNA5, EFNB3, EGFR, EGR3, EIF2AK4, EIF3F, EIF3J, EIF4E3, EIF4EBP3, EIF4G3, EIF5, ELAPOR1, ELF1, ELL3, ELMOD1, ELOVL7, EMC8, EML1, EMP1, ENOX1, ENPP6, ENTPD4, EPB41L4A, EPB41L4B, EPB42, EPC1, EPS8L2, EPSTI1, ERBIN, ERCC8, ERG, ERICH3, ESD, ETS2, EVL, EXOC3L1, EXOSC8, EXPH5, EXTL3, EYA2, EZR, F10, F11, F2R, F2RL1, F2RL2, FAM120B, FAM124A, FAM149A, FAM234B, FAM3B, FAT2, FBLN1, FBN2, FBN3, FBXO15, FBXO6, FBXO8, FCGBP, FCHO2, FDX1, FEM1C, FER, FEZ1, FGF1, FGF11, FGFR3, FILIP1, FKBP2, FMN2, FNDC1, FNDC3A, FOXL2, FOXO1, FOXP2, FRAT1, FREM2, FRG2B, FRMD1, FRMD5, FSHR, FSIP1, FST, FTMT, FTO, FYB2, FYN, FZR1, GABRB1, GABRR1, GABRR2, GAL, GALNT7, GALR1, GAS2L2, GAS7, GATA1, GATA6, GATD1, GATM, GCHFR, GCN1, GET1, GJA10, GJA3, GJB1, GJB7, GK, GLB1, GLB1L2, GLRA3, GNAI2, GNG11, GNG7, GNRH1, GOLM2, GPALPP1, GPM6A, GPR132, GPR176, GPR19, GPR31, GPR62, GPRC5A, GPRC5D, GPS2, GRAMD1B, GRAMD4, GRIA3, GRIA4, GRID1, GRIN2B, GRIN3A, GSG1, GSKIP, GTF2F2, GTF2H5, GTPBP6, GUCY1A2, GUCY2D, GYPC, GZMA, H4C2, HAND2, HBB, HDAC1, HDAC10, HEATR3, HEBP1, HECW1, HENMT1, HHIPL1, HINT1, HINT2, HMGB2, HMGCR, HMGN1, HNF1B, HNRNPR, HOMER1, HOXA4, HOXB6, HPCAL4, HPGD, HRAS, HSPA12B, HSPB7, HSPG2, HTR1A, HTR1E, HTR2A, HTR3A, HTR3B, HYDIN, IDH1, IDH2, IFI27L2, IFITM1, IFITM2, IFITM3, IFITM5, IGF2, IGF2R, IGFBP4, IGFBP6, IGSF5, IL17REL, IL18, IL3RA, IL7R, IMP3, IMP4, INF2, INPP5A, INS, INS-IGF2, INTS6, IPO11, IQGAP2, IRF7, ITCH, ITGA2, ITGA8, ITGB1, ITM2A, ITM2B, ITPKA, ITPRIPL1, IVD, JAG2, JAK3, JAKMIP3, JAM2, JMY, KAT6A, KBTBD3, KBTBD6, KBTBD7, KCNAB3, KCNB1, KCNG2, KCNK10, KCNN2, KCNN3, KCNRG, KCNT2, KCTD11, KCTD19, KCTD4, KCTD9, KIAA0930, KIF17, KIF24, KIF25, KIF26A, KIF2A, KIF5B, KIT, KL, KLC1, KLF12, KLF5, KLHDC7B, KLHL10, KLHL3, KLKB1, KNDC1, KNL1, KNSTRN, KPNA3, KRT19, KRT34, KRTAP5-1, KRTAP5-5, LAMA1, LAYN, LBP, LCA5L, LCP1, LCT, LETMD1, LHFPL2, LHFPL6, LIPJ, LMF1, LMF2, LMNB1, LMNTD2, LONRF3, LOX, LOXL2, LPA, LPAR1, LPL, LRCH1, LRFN3, LRP2BP, LRP6, LRRC15, LRRC27, LRRC56, LRRC7, LSP1, LTK, LYRM2, LYVE1, MAB21L1, MAF, MAGI2, MAN2A1, MANSC1, MAP1A, MAP1B, MAP3K4, MAP3K7, MAP3K8, MAPK11, MAPK12, MAPK8IP2, MAPKBP1, MARCO, MARK3, MAST4, MBP, MCC, MDN1, MED13L, MED16, MED25, MED4, MEIS2, MFAP1, MFAP3L, MFAP4, MICOS13, MIDN, MIOX, MIPOL1, MITF, MKI67, MLC1, MLF1, MLNR, MLYCD, MOV10, MOV10L1, MRGPRE, MRPL23, MRPS27, MRPS31, MS4A8, MSL2, MTA1, MTNR1A, MTO1, MTRF1, MUC16, MUC2, MUC5AC, MUC5B, MUC6, MX1, MX2, MYH1, MYH11, MYO16, NAA38, NAP1L4, NAT14, NBEA, NBL1, NCAPH2, NCOR2, NDN, NDST4, NDUFAF1, NDUFAF2, NDUFB10, NDUFC1, NDUFS6, NEFL, NEFM, NEIL3, NEK3, NEK5, NF2, NFATC1, NFE2L1, NHLRC3, NHS, NKX3-1, NKX6-2, NLGN2, NLN, NLRP11, NLRP13, NLRP3, NLRP5, NLRP6, NNMT, NOS1, NPAT, NPDC1, NPM1, NPTN, NR1I2, NRN1L, NSF, NUDT1, NUDT14, NUDT15, NUFIP1, NUMB, NUP155, NUP188, NUSAP1, NXPE4, NYAP2, OBSCN, OGDHL, OGN, OLFM4, OPN5, OPRD1, OR10H3, OR13J1, OR1L8, OR2AT4, OR4C15, OR4D5, OR4D6, OR52K2, OR52M1, OR5D16, OR5M3, OR6M1, OSBPL5, OTP, OVCH1, OVOL2, P3H3, PACRG, PACS2, PAK6, PALLD, PALMD, PANX2, PANX3, PAOX, PAPOLA, PAPSS2, PARD6G, PARP4, PARVB, PC, PCDH1, PCDH15, PCDH17, PCDH20, PCDH8, PCDH9, PCDHA13, PCDHB7, PCMTD1, PDE10A, PDE4D, PDE5A, PDE6C, PDE8B, PDE9A, PDGFA, PDGFD, PDIA3, PDLIM2, PDLIM3, PEBP4, PGAP4, PGGHG, PGGT1B, PGM5, PHAF1, PHF10, PHF11, PHKA2, PHLDA2, PHLPP2, PIBF1, PIGG, PIK3R1, PIM3, PJA2, PKD1L1, PKDREJ, PKHD1, PKP3, PLA2G4D, PLA2R1, PLAAT4, PLCB2, PLD4, PLIN2, PLIN4, PLSCR3, PLXNB2, PM20D2, PNLDC1, PNPLA2, PNRC1, POGLUT3, POLK, POLR2A, POLR2L, POSTN, POTEF, POU2AF1, POU2AF2, POU2AF3, PPP1R13B, PPP1R14D, PPP1R26, PPP2R2A, PPP2R2D, PPP3CC, PPWD1, PRAMEF1, PRAMEF12, PRAMEF14, PRAMEF2, PRAP1, PRDM16, PRDM7, PRKN, PROK2, PROSER2, PRPF18, PRR18, PRR5, PRRG2, PSMB1, PSMB10, PSMD11, PSMD13, PSMG1, PTCD2, PTCH2, PTDSS2, PTEN, PTGR3, PTPRD, PTPRE, PTPRN2, PTS, PWWP2B, QKI, R3HCC1, RAB11FIP1, RAB8B, RABL2B, RAD51, RAD52, RAMP2, RANGRF, RARS2, RASA1, RASA3, RASA4B, RASSF7, RB1, RBM14, RBM25, RBM27, RBM7, RBPMS, RCBTB1, RCBTB2, RDX, REEP5, RERGL, RETSAT, REV3L, REXO2, RFTN1, RGS7BP, RHBDL3, RHOBTB2, RHOV, RIC8A, RICTOR, RIMS4, RNASEH2B, RNASET2, RNF180, RNF186, RNF31, RNGTT, RNH1, ROBO4, RPAP1, RPL19, RPL27, RPL7A, RPLP2, RPS15, RPS6KA2, RPS6KA5, RPUSD2, RRAGD, RRAS, RSPH3, RTF1, RWDD1, RYBP, RYR1, S100Z, SAP30, SATB1, SBF1, SCAMP1, SCGB1C1, SCN1A, SCN3B, SCO2, SCRG1, SCT, SDHD, SEL1L2, SEMA6A, SENP3, SERAC1, SERF1A, SERF2, SERINC4, SERP2, SETD3, SETDB2, SFT2D1, SFTPB, SGTB, SH3BGR, SH3BP4, SHANK3, SHF, SHPRH, SHQ1, SI, SIGIRR, SIRT3, SIVA1, SLC12A2, SLC16A1, SLC16A5, SLC22A1, SLC22A2, SLC22A25, SLC22A3, SLC25A15, SLC25A22, SLC25A29, SLC25A30, SLC25A37, SLC27A6, SLC28A2, SLC30A4, SLC30A5, SLC35A1, SLC35F2, SLC38A6, SLC38A8, SLC44A2, SLC44A4, SLC66A2, SLC67A1, SLCO1B1, SLCO6A1, SLIT3, SLN, SMAD9, SMDT1, SMIM21, SMIM8, SMN1, SMOC2, SNCAIP, SNX14, SNX2, SNX9, SOD2, SOHLH2, SORBS2, SORBS3, SORD, SPACA1, SPARCL1, SPART, SPATA31A6, SPATA4, SPCS3, SPEM1, SPEM2, SPEN, SPG11, SPINT1, SPOCK3, SPRN, SPTA1, SPTBN5, SQOR, SRP14, SRP19, SSBP2, ST6GAL2, STAG3, STC1, STK32C, STKLD1, STOML3, STOX2, STPG1, STRC, SUCLA2, SUGT1, SULF2, SUPT20H, SV2C, SYCE1, SYNCRIP, SYNE1, SYT8, SYTL3, TACC1, TAF6, TAFA5, TAGAP, TALDO1, TANK, TAS1R2, TBC1D22A, TBC1D32, TBC1D4, TBCA, TBP, TBXT, TCERG1, TCERG1L, TCF25, TCP1, TDRD1, TDRD3, TDRD9, TEDC1, TERB2, TEX12, TGM1, TGM5, TGM7, TH, THBS1, THBS2, THNSL1, THSD1, TIMM8B, TIPE3, TIRAP, TKT, TLE4, TLE5, TLL1, TMED7, TMEM102, TMEM106A, TMEM121, TMEM171, TMEM174, TMEM181, TMEM192, TMEM201, TMEM219, TMEM220, TMEM245, TMEM256, TMEM260, TMEM80, TMEM88, TMEM95, TMPRSS2, TMPRSS5, TNFAIP2, TNFRSF10A, TNFRSF10B, TNFRSF10C, TNFRSF10D, TNFSF11, TNFSF12, TNFSF12-TNFSF13, TNFSF13, TNK1, TNNI2, TNNT3, TNXB, TOLLIP, TOM1L2, TONSL, TP53, TP53BP1, TP63, TPPP, TPT1, TPTE2, TRABD, TRAPPC1, TRIB3, TRIM13, TRIM23, TRIM36, TRIM60, TRIM69, TRIML1, TRIML2, TRIO, TRMT9B, TRMU, TRPM5, TSC22D1, TSHZ1, TSHZ2, TSLP, TSN, TSNAXIP1, TSPAN1, TSPAN32, TSPAN4, TSSC4, TSSK1B, TTBK2, TTC7B, TTLL2, TTLL7, TTLL8, TUBGCP2, TUBGCP6, TULP4, TXNL4A, TYMP, TYRO3, TZMP1, UBE2D2, UBE2J1, UBR1, UFM1, UFSP2, UGT2B4, UGT8, UNC93A, UQCR11, USH2A, USP28, USP44, USP9Y, UTF1, UTP14C, UTRN, UXT, VCAN, VEGFC, VENTX, VPS13D, VPS18, VPS35L, VPS36, VPS41, VRK1, WARS1, WBP4, WDFY2, WDR17, WDR25, WDR36, WDR41, WDR76, WT1, WTAP, WWC2, WWOX, WWP2, XAB2, XDH, XKR7, XRCC3, YTHDC2, YY1, ZBED3, ZBED4, ZBTB16, ZC3H12C, ZC3H13, ZC3H7B, ZCCHC24, ZDHHC14, ZEB1, ZFHX3, ZFP42, ZFP82, ZFYVE19, ZFYVE21, ZNF12, ZNF195, ZNF236, ZNF292, ZNF366, ZNF385D, ZNF407, ZNF438, ZNF441, ZNF454, ZNF511, ZNF516, ZNF577, ZNF681, ZNF710, ZNF804B, ZP2, ZPR1, ZSCAN1, ZSWIM4, ZW10
Column: onc2015196x6.xls-Sheet1-Unnamed_2
Caption: Click here for additional data file

Genes (28): AFDN, CDH1, CTNNB1, DAG1, DLG1, DVL3, EZR, FAT4, FUZ, FZD1, GPSM2, IKBKG, LLGL2, MAPK10, MAPK11, MOB1B, NF2, NUMB, PARD6A, PARD6B, PARD6G, RHOA, SCRIB, STAU1, TMOD3, TSC2, YAP1, YWHAZ
Column: onc2015196x9.xls-Sheet1-Unnamed_1
Caption: Click here for additional data file

Genes (61): CDC42, CDH1, CELSR1, CGN, CLDN1, CLDN7, CTNNB1, DAG1, DLG1, DNAJA3, EGFR, EZR, F11R, FAT4, FJX1, FUZ, FZD1, IKBKG, INTU, KRAS, LLGL1, LLGL2, MAGI3, MAP3K7, MAP4K4, MARK3, MOB1B, MPDZ, MSN, NF2, NUMB, OCLN, PAK4, PAK5, PAK6, PALS1, PARD3, PARD6A, PARD6B, PARD6G, PRKCI, PRKCZ, PTEN, RDX, RHOA, SAV1, STAU2, STK11, STK3, SYMPK, TJP1, TJP2, TJP3, TMOD1, TMOD2, TMOD3, TMOD4, UBR5, VANGL2, YAP1, YWHAZ
Column: onc2015196x5.xls-Sheet1-Unnamed_2
Caption: Click here for additional data file

Genes (75): AFDN, CDC42, CDH1, CELSR1, CGN, CLDN1, CLDN7, CRB3, CTNNB1, DAG1, DCHS1, DLG1, DNAJA3, DVL3, EGFR, EZR, F11R, FAT4, FBXW7, FJX1, FUZ, FZD1, GPSM2, GSK3B, INTU, KRAS, LATS1, LLGL1, LLGL2, MAGI3, MAP2K3, MAP3K14, MAP3K7, MAP4K4, MAPK10, MAPK11, MARK3, MOB1B, MPDZ, MSN, NF2, NUMB, OCLN, PAK4, PAK5, PALS1, PARD3, PARD6A, PARD6B, PARD6G, PRKCI, PRKCZ, PTEN, RDX, RHOA, SAV1, SCRIB, STAU2, STK11, STK3, SYMPK, TJP1, TJP2, TJP3, TMOD1, TMOD2, TMOD3, TMOD4, TSC1, TSC2, UBR5, VANGL1, VANGL2, YWHAZ, YY1AP1
Column: onc2015196x5.xls-Sheet1-Unnamed_4
Caption: Click here for additional data file

Paper: PMC4800288
